Paper: PMC4137231
Source: Rummagene, which extracts columns of genes from supplementary tables. Genes are given as human symbols even where the study used another organism, and not in the table's order.

Column: v1.xml-TABLE_1-Locus
Genes (6): KIAA0513 UNC13A NME9 BUB3 FAM13B CENPV
